Gene lists read by software from the paper's tables and supplementary files (Rummagene). Names were converted to human gene symbols, whatever the organism studied; row order is not kept.

Genes (5): BIRC2, VPS11, VPS18, VPS41, ZBTB20
Column: EMBJ-42-e112799.pdf-1-Unnamed_7; EMBJ-42-e112799.pdf-7-Unnamed_7; EMBJ-42-e112799-s010.pdf-1-Unnamed_7; EMBJ-42-e112799-s010.pdf-7-Unnamed_7
Caption: PDF+  Click here for additional data file

Genes (6): ARIH1, KLHL21, MIB2, VPS11, VPS18, VPS41
Column: EMBJ-42-e112799.pdf-7-Unnamed_15; EMBJ-42-e112799.pdf-11-Unnamed_5; EMBJ-42-e112799-s010.pdf-7-Unnamed_15; EMBJ-42-e112799-s010.pdf-11-Unnamed_5
Caption: PDF+  Click here for additional data file

Genes (592): ABTB1, ABTB2, ABTB3, AMFR, ANAPC11, ANKFY1, ANKIB1, AREL1, ARIH1, ARIH2, ARK2C, ARMC5, ASB10, ASB11, ASB13, ASB14, ASB15, ASB16, ASB17, ASB18, ASB2, ASB3, ASB4, ASB5, ASB6, ASB7, ASB8, ASB9, ATRX, BACH1, BACH2, BARD1, BCL6, BCL6B, BFAR, BIRC2, BIRC3, BIRC7, BMI1, BRAP, BRCA1, BTBD1, BTBD10, BTBD2, BTBD3, BTBD6, BTBD7, BTBD8, BTBD9, BTRC, CBL, CBLB, CBLC, CBLL1, CBLL2, CCIN, CCNB1IP1, CCNF, CGRRF1, CHFR, CISH, CNOT4, COP1, CPSF1, CUL9, DCST1, DDB1, DPF1, DTX1, DTX2, DTX3, DTX3L, DTX4, DZIP3, ECT2L, ELOA, ENC1, FANCL, FBH1, FBXL12, FBXL13, FBXL14, FBXL15, FBXL16, FBXL18, FBXL2, FBXL20, FBXL3, FBXL4, FBXL5, FBXL6, FBXL7, FBXL8, FBXO10, FBXO11, FBXO15, FBXO16, FBXO17, FBXO2, FBXO21, FBXO22, FBXO24, FBXO25, FBXO27, FBXO28, FBXO3, FBXO30, FBXO31, FBXO32, FBXO33, FBXO34, FBXO36, FBXO38, FBXO4, FBXO40, FBXO41, FBXO42, FBXO44, FBXO45, FBXO46, FBXO5, FBXO6, FBXO7, FBXO8, FBXO9, FBXW11, FBXW2, FBXW4, FBXW5, FBXW7, FBXW8, G2E3, GAN, GMCL1, GTF2H2, GZF1, HACE1, HECTD1, HECTD2, HECTD3, HECTD4, HECW1, HECW2, HERC1, HERC2, HERC3, HERC4, HERC5, HERC6, HIC1, HIC2, HLTF, HUWE1, IBTK, IRF2BPL, ITCH, IVNS1ABP, KBTBD11, KBTBD12, KBTBD2, KBTBD3, KBTBD4, KBTBD6, KBTBD7, KBTBD8, KCNA1, KCNA10, KCNA2, KCNA3, KCNA4, KCNA5, KCNA6, KCNA7, KCNB1, KCNB2, KCNC1, KCNC2, KCNC3, KCNC4, KCND1, KCND2, KCND3, KCNG1, KCNG3, KCNRG, KCNS1, KCNS2, KCNS3, KCNV1, KCTD1, KCTD10, KCTD12, KCTD13, KCTD14, KCTD15, KCTD16, KCTD17, KCTD2, KCTD20, KCTD21, KCTD3, KCTD4, KCTD5, KCTD6, KCTD7, KCTD8, KCTD9, KDM2A, KDM2B, KEAP1, KLHL1, KLHL10, KLHL11, KLHL12, KLHL13, KLHL14, KLHL15, KLHL17, KLHL18, KLHL20, KLHL21, KLHL22, KLHL23, KLHL24, KLHL25, KLHL26, KLHL27, KLHL28, KLHL29, KLHL3, KLHL30, KLHL31, KLHL32, KLHL34, KLHL36, KLHL38, KLHL4, KLHL40, KLHL41, KLHL42, KLHL5, KLHL6, KLHL7, KLHL8, KLHL9, KRT8, LGALS3BP, LIN7B, LNX1, LNX2, LONRF1, LONRF2, LONRF3, LRSAM1, LTN1, LZTR1, MAP3K1, MDM2, MDM4, MEX3A, MEX3B, MEX3C, MEX3D, MGRN1, MIB1, MIB2, MID1, MID2, MKRN1, MKRN2, MKRN3, MNAT1, MSL2, MUL1, MYCBP2, MYLIP, MYNN, NACC1, NACC2, NEDD4, NEDD4L, NEURL1, NEURL2, NEURL3, NFX1, NFXL1, NHLRC1, NOSIP, NSD2, NSMCE1, OBI1, OSTM1, OTUD7A, OTUD7B, PAF1, PATZ1, PCGF1, PCGF2, PCGF3, PCGF5, PCGF6, PDZRN3, PDZRN4, PEX10, PEX12, PEX2, PHF7, PHRF1, PJA1, PJA2, PML, PPIL2, PRKN, PRPF19, RAB40A, RAB40AL, RAB40B, RAB40C, RABGEF1, RAD18, RAG1, RAPSN, RBBP6, RBCK1, RBX1, RC3H1, RC3H2, RCBTB1, RCBTB2, RCHY1, RFFL, RFPL1, RFPL3, RFPL4A, RFPL4B, RFWD3, RHOBTB1, RHOBTB2, RHOBTB3, RING1, RLIM, RNF10, RNF103, RNF11, RNF111, RNF112, RNF113A, RNF113B, RNF114, RNF115, RNF121, RNF122, RNF123, RNF125, RNF126, RNF128, RNF13, RNF130, RNF133, RNF135, RNF138, RNF139, RNF14, RNF141, RNF144A, RNF144B, RNF145, RNF146, RNF148, RNF149, RNF150, RNF151, RNF152, RNF157, RNF166, RNF167, RNF168, RNF169, RNF17, RNF170, RNF175, RNF180, RNF181, RNF182, RNF183, RNF185, RNF186, RNF187, RNF19A, RNF19B, RNF2, RNF20, RNF207, RNF208, RNF212, RNF213, RNF214, RNF215, RNF216, RNF217, RNF220, RNF24, RNF25, RNF26, RNF31, RNF32, RNF34, RNF38, RNF39, RNF4, RNF40, RNF41, RNF43, RNF44, RNF5, RNF6, RNF7, RNF8, RNFT1, RSPRY1, SF3B3, SH3RF1, SH3RF2, SHKBP1, SHPRH, SIAH1, SIAH2, SKP2, SMURF1, SMURF2, SOCS1, SOCS2, SOCS3, SOCS4, SOCS5, SOCS6, SOCS7, SPOP, SPSB1, SPSB2, SPSB3, SPSB4, STUB1, SYVN1, TNFAIP1, TNFAIP3, TOPORS, TRAF2, TRAF3, TRAF4, TRAF5, TRAF6, TRAF7, TRAIP, TRIM10, TRIM11, TRIM13, TRIM15, TRIM17, TRIM2, TRIM21, TRIM22, TRIM23, TRIM24, TRIM25, TRIM26, TRIM27, TRIM28, TRIM3, TRIM31, TRIM32, TRIM33, TRIM34, TRIM35, TRIM36, TRIM37, TRIM38, TRIM39, TRIM4, TRIM40, TRIM41, TRIM42, TRIM43, TRIM45, TRIM46, TRIM47, TRIM48, TRIM49, TRIM5, TRIM50, TRIM51, TRIM52, TRIM54, TRIM55, TRIM56, TRIM58, TRIM59, TRIM6, TRIM60, TRIM61, TRIM62, TRIM63, TRIM64, TRIM65, TRIM67, TRIM68, TRIM69, TRIM7, TRIM72, TRIM73, TRIM74, TRIM8, TRIM9, TRIML1, TRIP12, TTC3, TULP4, UBE3A, UBE3B, UBE3C, UBE4A, UBE4B, UBOX5, UBR1, UBR2, UBR3, UBR4, UBR5, UHRF1, UHRF2, UNK, UNKL, VHL, VPS11, VPS18, VPS41, VPS8, WDSUB1, WSB1, WSB2, WWP1, WWP2, XIAP, ZBTB1, ZBTB10, ZBTB11, ZBTB12, ZBTB14, ZBTB16, ZBTB17, ZBTB18, ZBTB2, ZBTB20, ZBTB21, ZBTB22, ZBTB24, ZBTB25, ZBTB26, ZBTB3, ZBTB32, ZBTB33, ZBTB35, ZBTB37, ZBTB38, ZBTB39, ZBTB4, ZBTB40, ZBTB41, ZBTB43, ZBTB44, ZBTB45, ZBTB46, ZBTB48, ZBTB49, ZBTB5, ZBTB6, ZBTB7A, ZBTB7B, ZBTB7C, ZBTB8A, ZBTB9, ZFAND3, ZFAND4, ZFAND5, ZFAND6, ZFPL1, ZNF598, ZNRF1, ZNRF2, ZNRF3, ZNRF4, ZSWIM2
Column: EMBJ-42-e112799-s012.xlsx-List_of_targets-ABTB1; EMBJ-42-e112799-s012.xlsx-Basal_Mitophagy-Processed-Unnamed_0; EMBJ-42-e112799-s012.xlsx-AO_Mitophagy-Processed-Unnamed_0
Caption: non‐targeting control (NTC) sgRNA values in the same replicate (Figs 1B and C, and **EV1**)  Dataset EV1  Click here for additional data file

Paper: PMC10308357
